Paper: PMC12121361
Source: Rummagene, which extracts columns of genes from supplementary tables. Genes are given as human symbols even where the study used another organism, and not in the table's order.

Column: ppixgpn_supplementarydata_bbaf213.docx-0-Protein; ppixgpn_supplementarydata_bbaf213.docx-6-Protein; ppixgpn_supplementarydata_bbaf213.docx-8-Protein
Genes (57): GFAP, FOLR1, GFRA1, HBEGF, CDH2, COL6A3, CST3, DPT, EPHB4, CCN3, FUT3, CKAP4, CD74, FABP1, DSC2, FKBP1B, EFNA1, CX3CL1, CXCL9, CD59, F3, CRIP2, COMP, COL9A1, CD1C, CHRDL1, IGFBP4, ANGPTL4, FSTL3, ADGRE5, FAS, ERBB3, GDF15, DUSP3, AMBP, ACVRL1, HAVCR1, COLEC12, BTN2A1, ADA2, CXCL14, EFNA4, CCN5, CXCL17, CA3, CD302, IGFBP6, HSPB6, ADGRG1, DTX3, CDCP1, COL18A1, CTSV, EDA2R, CCDC80, DCN, ACTA2

Column: ppixgpn_supplementarydata_bbaf213.docx-0-Protein_1; ppixgpn_supplementarydata_bbaf213.docx-6-Protein_1; ppixgpn_supplementarydata_bbaf213.docx-8-Protein_1
Genes (56): PIK3IP1, NPPB, TNFRSF1A, TREM2, KLK4, IL7R, MFAP5, WFDC2, LY6D, TNFRSF4, IL17D, SCARF2, PRELP, PGF, LTBR, PLAUR, MSLN, WNT9A, PSG1, NBL1, LGALS7, LRP11, RETN, TSPAN1, LAIR1, IL18BP, PCDH1, SORCS2, SCARB2, TNFRSF10B, TNFRSF19, RSPO3, LILRB4, TNFRSF21, LAYN, NPDC1, JAM2, OGN, TNFRSF9, VSIG4, TFF1, MB, MMP12, TNFRSF11A, SCARA5, LAMP3, NEFL, LTBP2, PPP1R12A, KIR2DL3, KRT19, NOS1, TGFBR2, IL32, TNFRSF1B, MSR1

Column: ppixgpn_supplementarydata_bbaf213.docx-2-Protein
Genes (19): CA3, ACTA2, ADA2, CD1C, CD302, ADGRG1, BTN2A1, CCN3, CCDC80, CDH2, CD59, AMBP, ADGRE5, CDCP1, CD74, ANGPTL4, CCN5, CHRDL1, ACVRL1

Column: ppixgpn_supplementarydata_bbaf213.docx-2-Protein_1
Genes (19): COLEC12, CST3, DTX3, CXCL17, DCN, DPT, CTSV, CXCL14, COL9A1, DSC2, CKAP4, COL6A3, CX3CL1, CXCL9, DUSP3, EDA2R, CRIP2, COL18A1, COMP

Column: ppixgpn_supplementarydata_bbaf213.docx-2-Protein_2
Genes (19): FABP1, HSPB6, EFNA4, FAS, FSTL3, EFNA1, IGFBP6, GFRA1, HBEGF, FUT3, EPHB4, HAVCR1, IGFBP4, FKBP1B, GFAP, GDF15, ERBB3, FOLR1, F3

Column: ppixgpn_supplementarydata_bbaf213.docx-2-Protein_3
Genes (19): LAMP3, LAYN, LILRB4, MFAP5, LAIR1, LGALS7, LTBR, KLK4, IL7R, LY6D, JAM2, KIR2DL3, KRT19, IL32, LRP11, IL17D, LTBP2, IL18BP, MB

Column: ppixgpn_supplementarydata_bbaf213.docx-2-Protein_4
Genes (19): PCDH1, NOS1, PRELP, NPDC1, SCARA5, NEFL, NPPB, MSLN, MMP12, PPP1R12A, PSG1, PLAUR, RETN, NBL1, RSPO3, OGN, MSR1, PGF, PIK3IP1

Column: ppixgpn_supplementarydata_bbaf213.docx-2-Protein_5
Genes (18): VSIG4, TNFRSF21, WFDC2, TSPAN1, TNFRSF11A, TGFBR2, TNFRSF1A, TNFRSF10B, TFF1, TNFRSF1B, TNFRSF9, SCARF2, WNT9A, TNFRSF19, TREM2, SCARB2, SORCS2, TNFRSF4

Column: ppixgpn_supplementarydata_bbaf213.docx-3-Protein; ppixgpn_supplementarydata_bbaf213.docx-4-Protein; ppixgpn_supplementarydata_bbaf213.docx-5-Protein; ppixgpn_supplementarydata_bbaf213.docx-7-Protein
Genes (38): CD59, CCN5, CRIP2, EDA2R, CA3, CCN3, CD302, COMP, CDCP1, CKAP4, ADA2, CX3CL1, COL6A3, CD1C, ANGPTL4, CHRDL1, ACTA2, CTSV, CD74, BTN2A1, ACVRL1, ADGRE5, AMBP, COL18A1, DPT, CDH2, DCN, DTX3, ADGRG1, CXCL9, CCDC80, COL9A1, DSC2, CXCL17, COLEC12, CST3, CXCL14, DUSP3

Column: ppixgpn_supplementarydata_bbaf213.docx-3-Protein_1; ppixgpn_supplementarydata_bbaf213.docx-4-Protein_1; ppixgpn_supplementarydata_bbaf213.docx-5-Protein_1; ppixgpn_supplementarydata_bbaf213.docx-7-Protein_1
Genes (38): HSPB6, FKBP1B, KLK4, LTBP2, LAIR1, GFRA1, IL18BP, EFNA1, LY6D, MB, LAYN, FUT3, ERBB3, JAM2, GDF15, LAMP3, GFAP, IL17D, FABP1, F3, HAVCR1, EFNA4, FSTL3, FAS, HBEGF, FOLR1, IGFBP6, IL32, IL7R, KIR2DL3, LILRB4, KRT19, MFAP5, LRP11, LTBR, LGALS7, EPHB4, IGFBP4

Column: ppixgpn_supplementarydata_bbaf213.docx-3-Protein_2; ppixgpn_supplementarydata_bbaf213.docx-4-Protein_2; ppixgpn_supplementarydata_bbaf213.docx-5-Protein_2; ppixgpn_supplementarydata_bbaf213.docx-7-Protein_2
Genes (37): TGFBR2, TNFRSF21, PRELP, TNFRSF10B, NPPB, TNFRSF9, NPDC1, PSG1, NBL1, SCARB2, SCARA5, VSIG4, WNT9A, TREM2, TFF1, PCDH1, SCARF2, NEFL, MSLN, SORCS2, PGF, TNFRSF11A, OGN, TSPAN1, PIK3IP1, TNFRSF19, TNFRSF1B, MSR1, NOS1, PPP1R12A, RSPO3, TNFRSF4, WFDC2, TNFRSF1A, RETN, PLAUR, MMP12
